Paper: PMC10898740
Gene lists read by software from the paper's tables and supplementary files (Rummagene). Names were converted to human gene symbols, whatever the organism studied; row order is not kept.

Column: pone.0297846.s003.xlsx-Supplementary_Table_1-Supplementary_Table_1_List_of_orthologous_human_and_mouse_genes_DIOPT_v7
Genes (64): ADCY1 ADGRV1 CABP2 CCDC50 CD164 CDC14A CIB2 CLIC5 CLRN1 COL11A2 CRYM DCDC2 DIAPH1 DMXL2 ELMOD3 ESPN EYA4 GPSM2 GRHL2 GRXCR1 GRXCR2 HARS1 HGF HOMER2 KARS1 KCNQ1 KCNQ4 LOXHD1 MARVELD2 MCM2 MITF MSRB3 MYH14 MYH9 MYO15A MYO3A MYO7A NARS2 OSBPL2 OTOF OTOG PAX3 PCDH15 PNPT1 POU4F3 PRPS1 PSD PTPRQ RDX SERPINB6 SIX1 SLC17A8 SLC22A4 SLC26A4 SLC26A5 SOX10 TJP2 TMEM132E TNC TRIOBP TSPEAR USH1C USH1G WHRN

Column: pone.0297846.s003.xlsx-Supplementary_Table_1-Unnamed_2
Genes (92): ACTG1 ADCY1 AIFM1 BAIAP2L2 BDP1 CABP2 CCDC50 CD164 CDC14A CDH23 CEACAM16 CHD7 CIB2 CLIC5 CLPP CLRN1 COL11A2 COL4A3 COL4A4 COL4A5 COL4A6 CRYM DCDC2 DIAPH1 DMXL2 ELMOD3 EPS8 ERAL1 ESPN ESRRB EYA1 EYA4 GIPC3 GPSM2 GRHL2 GRXCR1 GRXCR2 HARS1 HARS2 HGF HOMER2 HSD17B4 KARS1 KCNQ1 KCNQ4 LARS2 LHFPL5 LOXHD1 MARVELD2 MCM2 MITF MSRB3 MYH14 MYH9 NARS2 OSBPL2 OTOF OTOG OTOGL PAX3 PCDH15 PNPT1 POLR1C POLR1D POU3F4 POU4F3 PRPS1 PTPRQ RDX SEMA3E SERPINB6 SIX1 SIX5 SLC17A8 SLC22A4 SLC26A4 SLC26A5 SOX10 TBC1D24 TJP2 TK2 TMC1 TMEM132E TMIE TMPRSS3 TNC TRIOBP TSPEAR USH1C USH1G WFS1 WHRN

Column: pone.0297846.s003.xlsx-Supplementary_Table_2-Unnamed_1; pone.0297846.s004.xlsx-Supplementary_Table_2-Unnamed_1
Genes (24): AIFM1 CCDC50 CDC14A CDH23 CHD7 DMXL2 GRHL2 GRXCR1 HOMER2 HSD17B4 MYH14 MYO15A MYO7A OSBPL2 PCDH15 PNPT1 POU4F3 PRPS1 RDX SEMA3E SLC17A8 TRIOBP TSPEAR USH1C

Column: pone.0297846.s003.xlsx-Supplementary_Table_3-Unnamed_1; pone.0297846.s005.xlsx-Supplementary_Table_3-Unnamed_1
Genes (23): ANKRD11 CD164 CDH23 CHD7 CLIC5 COL9A2 DCDC2 MARVELD2 MSRB3 MYH14 MYO15A MYO7A PCDH15 PRPS1 PTPRQ SEMA3E SLC17A8 SUN1 SYNE4 TJP2 TMC1 TRIOBP WHRN
